Source: Rummagene, which extracts columns of genes from supplementary tables. Genes are given as human symbols even where the study used another organism, and not in the table's order.

Genes (11): CCNB1, CDC25C, CDK16, CDK2, GAPDH, MCM7, MKI67, PRC1, RRM2, TCEAL1, TOP2A
Column: 13046_2022_2362_MOESM7_ESM.docx-0-Gene
Caption: PCR Detection System (Bio-Rad). Primers used for qPCR analyses are listed in Supplementary Table **S1**  Additional file 7: Supplementary Table S1. List of primers used in qPCR analysis

Paper: PMC9027050
